Paper: PMC12627835 (part 1 of 5)
Source: Rummagene, which extracts columns of genes from supplementary tables. Genes are given as human symbols even where the study used another organism, and not in the table's order.

Column: 41598_2025_24352_MOESM3_ESM.xlsx-BLadder-Genes
Genes (165): ZFYVE27 TBC1D16 SLC45A3 PCGF3 MAP1B ZHX3 YDJC CALD1 CDC73 LUC7L SIRT6 LPAR2 ELF4 BLNK RAB17 TMCC2 SETD3 TPM1 LDLR TRIM27 CALM1 ESD IRF5 AHNAK2 CCDC125 KITLG VCL HOXB3 MYH10 PPP2R3A ERC1 MAP2 WWTR1 GRIPAP1 CCRL2 EGFR MSRB3 TNC HEYL KIF1B AIFM3 PDE5A CDK6 ANXA1 PYGB FCHSD1 ECHDC2 NFKBID SVIL CDK18 IP6K2 TMC7 CLIC4 CCDC80 EPDR1 UNC93B1 POLR3G TSGA10 STXBP2 CARD11 TMC6 PRICKLE1 TMEM17 EPN2 PABPC1L OSBPL10 GALM ZNF165 OFD1 ARL4C SETBP1 COL14A1 GJD3 OCIAD2 LTBP1 FBXO6 NFIC PILRB GSN NID2 SGCB GEMIN7 PDGFRB SERPINE2 CDK10 ZNF177 RPS6KA1 TEX2 CPT1B SPDYA AMOTL1 FAM110A PXDN TRPV1 AOC2 CRYGS SHROOM1 SEMA4D ZNF195 ABCC9 FXYD6 MITD1 SH3BP2 AGER GSDMB DEGS1 APBA3 MAFG MYO5A TNFAIP2 KIF21B GULP1 GANAB MFSD2A CALU PNMA1 COL5A2 KCNJ15 IGF1 GBA2 DSEL GATA3 FBN1 AHNAK HDLBP SRPX EDNRA P4HA2 CD109 FAM193B LRP1 ACSL5 SPOCD1 DTX4 DDB1 HSPG2 DFFB FKBP9 SUMF2 COLQ MAP1A NID1 PVRIG DIXDC1 CD96 P4HA3 USF1 XPOT RBM6 CCDC14 TRIM38 SPAG1 SEC23A APOBEC3D KCNE4 SAMD8 EMP1 COL8A1 TUBA1A MAP7D3 PTGIS BATF FLNA DCTN1 PALLD

Column: 41598_2025_24352_MOESM3_ESM.xlsx-Cervical-Genes
Genes (123): RBPJ FOXRED2 PFKP HUS1 SLC11A2 VCAM1 SCARB1 INSIG2 APOBEC3F ZNF623 RNASEH2A SEC23A DHCR7 CEBPA SAMD4B PMEPA1 ZBTB48 APOBEC3D SEMA4D ZNF134 PPFIA4 MCFD2 TFPI PTPN14 BCL2 NAP1L4 ASCL2 TSPAN33 NCSTN RGP1 FBXO25 MSRB3 TIMM17B SPRY4 CSK ELK3 TNFRSF10D FNDC3B KIF24 ANO6 NCOR2 COPA ZAP70 RAB36 AGFG1 MAP3K14 ASPH F5 PPM1M P4HA1 TGFBI PON2 ACACA FNDC3A PDIA6 CD8A LATS1 GINS2 CALU UCP2 ATG4D CNTLN AGPAT4 FBXL18 KIF22 POFUT4 SERPINH1 TSPAN14 ERG RHOH PVRIG ACYP1 ENPEP TREM1 POU2F1 MCM5 MEI1 ANAPC5 ZER1 TRAF3IP2 ERN1 LSP1 FMR1 LOXL2 IPO4 EAF2 FZR1 TNPO3 ACSS1 FRAT1 MAFK FKBP9 RAB3GAP2 PPP1R16B STX1A PXDN ASCC3 SPTBN1 BACE2 FSTL3 EGLN1 ANKRD9 SLC39A1 CHAF1B ZNF101 LATS2 SHC1 MTMR2 RABGEF1 VEGFA ANGPT2 SERPINA3 HPS1 CENPP ITGB1 IGF2R MMP1 SELPLG GANAB SYTL3 CD3D URB1 NOL12

Column: 41598_2025_24352_MOESM3_ESM.xlsx-Colon-Genes
Genes (259): PHC1 CDC42 BATF CDON UBE2D2 LBX2 ASRGL1 KCNJ14 SH3D19 AASDH ZFAT PCBP3 RYR2 DPH5 CCNF ARFIP1 AGAP3 CTHRC1 SNTB1 LRRC32 PHF21A LDLRAP1 SHROOM3 WWC3 ATPAF1 CASP2 HADHB HMGCL BLCAP SCP2 GLB1 COX19 BEND3 MTHFSD SACS PHACTR4 GDI1 DDX20 AURKAIP1 PTPRF CDK5R1 ACO1 SDF4 PPP1R3E ZNF644 ZNF384 TMEM59 TMEM91 TIAL1 CCDC136 PACS1 POFUT2 IKBKG KLHL27 PPA2 VGLL4 PDE1B FAF2 MFSD2A MYOM1 ZBTB20 TIGD2 CAPRIN2 CIAO1 INO80D G3BP1 HEYL MARVELD1 ANKRD6 TUBA8 ANO7 LCAT ZNF154 CSRP2 ASCC3 NDN GNB1 SMARCD3 UBE2E2 ATM TUB CASP3 SFMBT1 KLC4 G3BP2 KPNA2 AGPAT1 DNAH17 WIPI2 TUBA1C ATN1 ZDBF2 RASGRP3 RNF216 NAT1 RPS6KA1 MYCBP ST3GAL1 KDM1A GPC1 NEK4 MLLT11 VEGFC PPARGC1A S1PR3 DPM2 NECAB1 DDAH2 PGM1 TMEM184A SNIP1 ZFHX4 CEBPB RBM47 TBC1D14 FXYD6 IGFBP3 TAGLN JAZF1 INMT ENO2 SYAP1 THBS2 KCTD7 GYG2 MN1 EHHADH MMACHC PRRT2 METTL14 LRRC59 CHST3 PSMD6 FSTL3 TNS1 HSPA9 AHNAK2 SV2A ZFYVE27 ZNF326 ARL8A UBE2E3 ARSD KCNE4 EGFL7 TXNDC12 TDRD7 MRPL16 ZNF594 NECAB3 MED18 PAK1 POU2F1 PTGIS NYNRIN HSPB7 VOPP1 UBN2 PHYHIP SDHB EFEMP2 PLAG1 RUNX3 PTP4A2 MRPL20 PIP4K2B TTC4 LRCH4 EXOSC1 ZRANB1 FBXO24 BCL10 BACH2 DDAH1 SSX2IP LAYN DNAJC11 USP53 NCBP2 RORC RER1 ASPN TOE1 MORN4 DFFB ZNF248 AKT3 SMARCA5 FOXH1 KCNIP3 CTNNA1 LRRC8B CCDC47 LRBA ELOVL5 FPGT SIX4 ALDH1A3 OSBPL9 UBE2J2 HYAL1 PURB FGF2 PLXNA4 VASH2 ALG9 TRAF1 POPDC2 ATP8B1 PLCH2 REEP2 TGFB1I1 BRSK1 FBXL2 FBXO17 SNAPC5 ZNF92 PAX6 HSPB2 ATP6V0E2 GPBP1L1 AGL GFPT1 GTF2B CRIP2 LRRC8D CLSTN3 HIF1AN LZTS1 NIN SMAD2 PNPLA4 SNCG SOCS5 PSMB2 SLC4A2 SENP8 ZNF597 HMOX2 FZD3 SFRP4 TBC1D9B ALDH2 ABCC9 KIAA0319L SRD5A3 CPT2 EPB41L2 GABBR1 GFPT2 OSBPL3 WTIP SH2D4A LRPAP1 AGGF1 MMP17 CRY2 GULP1 LARP1B

Column: 41598_2025_24352_MOESM3_ESM.xlsx-Head_Neck-Genes
Genes (150): INPP5D CUL9 ZNF101 DCLRE1C SELPLG STIP1 UBXN11 DPAGT1 LCK PIGS JAK3 POLR2C VDAC1 PASK WIPF1 SRPX DOK3 TTC39C SCNN1D IKZF1 SPOCK2 TIPE2 TXNRD1 CENPP TOMM34 MSL3 CCDC88B DOK2 LGALS9 ZNF554 PITPNM3 STK24 SLAMF1 MAP1LC3B2 NMD3 BTG3 CD3E CD3D RHOH CXCL13 PAX8 FZD3 CD180 CELSR3 ESD SESN1 HS3ST1 SPN HAUS3 PIK3R3 VCAM1 DNAJA2 SH2D3C HEATR3 UBAC2 NAT10 GNGT2 PFKP SRCIN1 ZNF845 CCND1 ZDHHC7 ZNF557 IL21R GHITM LYL1 PTPN7 G6PD IPO5 BATF PRMT5 TP53INP1 MAP7D3 ABCB1 WDR41 SF3B3 MARK4 HCLS1 FHL2 CCL5 LPIN2 IPO4 TRPV2 CXCR6 TMC8 FRMD4A MOXD1 SLA2 RAD9B ZNF558 CIAPIN1 BMF PCDHGC3 TRAF3IP3 IRS2 ZNF250 CD22 CCR6 POTEF RCSD1 CHN1 MYO9B PER3 PLCB2 ARF3 HK1 FGD3 TNFRSF1B OGFOD1 RGS5 AGA PSMF1 GOT2 RASSF2 PVRIG CPNE5 TRIB3 ENTPD1 LPXN RAB37 ZAP70 RALB PRDM15 TSPYL1 CFAP263 AKNA CCL22 EDA TRAF1 CABP7 PPP1R16B ZMAT2 TP73 CYB5B TRPV1 ZNF473 SH3BP2 MAP2K1 CD96 MAFF ZNF559 ADPRHL1 ZFP82 MRPL10 RRAGA PGAM4 RASSF1 ZNF260 LPAR2 CORO1A

Column: 41598_2025_24352_MOESM3_ESM.xlsx-Kidney-Genes
Genes (146): AGTR1 TMEM138 CDC25A PSMD8 JAK1 SORBS2 KPNA2 SGCB PIK3C2B NUMB NME4 SLC16A4 MRPL9 PDGFD APOLD1 NUTF2 SHE SLC12A7 POLR2G CRY2 AMOTL1 FLAD1 HECW2 CREBBP PLIN3 METRNL GNAS ANAPC5 EMX2 NDUFA12 SIPA1L1 TMEM216 ENPEP CCNB1 ALDH18A1 SLC4A4 SLC35E4 CUBN DPAGT1 SH3BP5 GPRIN3 MLLT11 RIMKLA TEK NPM3 DONSON MRPS12 KCND1 RAPGEF4 GRB10 BZW2 APC AUP1 CDCA3 EFNA4 RORC VAMP3 NSUN5 SNF8 GATM PDZK1 SLC5A6 SNRPG ZXDA SLC47A1 ABCG2 MAST4 ZDHHC16 JTB ZNF418 CCNE1 AKAP6 IL1R2 ST6GALNAC3 DGUOK N4BP1 CLIC5 FBXL5 NFIA STEAP3 PPP1R12B PLAUR EHHADH HMBS ENTPD6 TBCB EML1 APLNR CDKN2D PPFIBP1 NUDT5 EPAS1 FANCC MACF1 PTPRB TMOD2 BTG3 BOLA3 KLF2 PTPRG LRRC8A HIPK2 SEMA7A DKC1 SEMA5A PHACTR2 LAMB2 MAP6D1 DNAJC9 SLC38A5 CES3 SNRPA1 LRP8 NME2 SPTBN1 ERBB3 RGL1 PPP1R13B MAGOHB PRKCD TOMM40 RNASEH2B BAK1 SLC12A4 FAT4 RAI2 KLF6 SEMA6A USP39 AMOT DDAH1 COMT BRD9 CCT3 TIMM17B TJP2 RORA FKBP4 SRPX2 EXOSC1 RERE RANBP1 TNS1 LSM10 AQP1 ITM2A

Column: 41598_2025_24352_MOESM3_ESM.xlsx-Liver-Genes
Genes (188): STIP1 SLC39A1 CEP55 CDK4 ENO2 STMN1 PDSS1 COL18A1 TIPIN SNX5 CRY2 RAB7A SLC41A3 PON1 AKAP13 POLR3G PDE2A CBX2 RAN MED8 SLC16A3 FTCD SORBS2 CCT7 CAPG ENG ACYP1 PPM1G SRRT CKS2 CIRBP TRIP13 WDR77 IER3 B4GALT5 SF3B4 KDM1A EIF4E NUCLEOLIN GTPBP4 BCAT1 RORC SPARCL1 IMMP2L SF3A3 EEF1E1 ROBO4 ASRGL1 PLIN5 PPP1R10 MPV17 UBXN2A DAB2 GNG7 STARD5 POU2F1 LPCAT1 TUBA1C HMGA1 LIMS2 OLA1 SLC36A1 CLCF1 RIT1 FBXL5 SHROOM4 TMPRSS6 MSC CLEC3B ALDH2 GPIHBP1 ZNF544 BDH1 PSMB2 YWHAB FHL3 EIF5A2 NOP56 SOCS2 TPM3 MTFMT CCPG1 ADAMTS5 SLC25A15 TTC4 S100A11 MAP4K2 RBM17 MYO1E G6PD PSMD1 CPSF6 SLC11A1 GFOD2 SSRP1 TBC1D2B LYAR MAPKAPK5 PPP2R3A NAT10 RFX1 NAP1L1 SEPHS1 TOE1 REXO4 SLC38A1 SPATS2 MTMR2 ABCC5 CGNL1 GPD2 UBE2E1 NOP58 DTYMK PRKCD DIS3L PCYT2 F5 SNRNP40 IMPDH1 FAM107A CDC25B TRIM13 PTPRB RGS5 TYW3 ALDOA NCBP2 FUNDC2 SLC29A3 YWHAQ DNAJC8 RAP1GAP RAPGEF2 E2F6 FYN PFKP PHC2 GOT2 SQSTM1 BOC RBM14 SCAMP4 RBM28 SPP1 LDB2 LCLAT1 YTHDF2 SUPT3H RNF2 CCDC137 AGTRAP BCORL1 KPNA2 CDCA4 RANBP1 CIT AGFG1 CDCA8 LCAT SLC41A2 PTP4A2 MRTO4 SNED1 LMNB2 ATIC SLC1A5 PLAUR VNN2 CPSF3 NDUFAF1 UBE3A HSPA14 FEM1A POLD1 PIK3R1 GJA5 HAT1 ATAD3A CPS1 MGMT S1PR1 SLC2A1 TIMP3 MARCKSL1 CCT4 IVD CAD

Column: 41598_2025_24352_MOESM3_ESM.xlsx-Lung-Genes
Genes (295): RFFL NEDD9 CERKL TRIM24 EIF2S1 HMGN3 PNMA2 PAOX TMEM50B NRL SCAI TFDP1 CXCR6 MAFK RCBTB2 VANGL1 SYT2 INPP5J LOXL2 MCM5 RASGRF1 BTN2A2 BTLA ZNF254 SELENBP1 WDTC1 ZNF451 CGNL1 BZW2 DPY19L1 CABLES1 CAMK1D PPM1M ECT2 SRGAP1 SMARCD3 ESCO2 ALDOA MAP3K12 UHRF1 NECAB3 SLC2A1 EPB41 RANBP1 PLK1 GNAZ EIF5AL1 CDCA3 FUT4 BRCA2 ZNF185 IKZF4 EGLN1 SLC34A2 CENPF DSC2 SH2B1 RPE ZNF737 XRCC5 NOAZFP FHIT TGIF1 COL13A1 TNFSF12 PRDM2 DMAP1 CASZ1 SBK1 CEP55 KRAS KIF20B GPATCH3 ITGB1 TP53INP1 SLC16A1 HTATIP2 CD109 GNG7 EIF4G1 CTCFL SHC1 TMOD3 FBXO44 NOLC1 B4GALT1 BUB1B LCA5 TESK2 RAB11FIP4 ZNF589 NUP50 CDKN3 BTNL9 BCL9L EXO1 EPHX1 STK24 LIFR CEP68 RACGAP1 ITIH4 TLR2 CCR6 TPM3 SLC29A1 TFEB HS3ST2 IVD HMGA1 GSTM2 RAN POLR3G PRDM16 RALB SYT15 MLLT6 ZNF502 NDRG2 PFKP SLC16A3 FASTKD4 EPHX2 TUBA1C SLAMF1 ZNF429 TRAF3IP3 SERBP1 TNFRSF6B RAD51 TK1 LIMS2 GNPNAT1 C2CD2 RFTN1 RHPN2 TNPO1 CORO1A CDC25A CAMKK1 FKBP4 BTBD9 LDLRAD3 HSPA4 THRA SYTL3 RXRB RAP1GAP BLM PSMD1 ZNF662 SOD3 COL21A1 ZNF506 HJURP MAPRE3 FANCI ZBTB4 CSNK1E USP4 SFTPB ZNF43 CCNB1 SLC25A42 PTK7 NUP37 TNS1 CCT6A SUSD2 CCDC137 LAMC2 MAST3 AVEN SS18L1 SLC47A1 MEI1 COL9A2 ECHDC2 AGFG1 SIRT2 POLE2 HDAC5 RPS6KA1 ITPKB CIRBP ALDH2 PTCH1 VDAC1 INMT SPAG5 RAB27B ENTPD1 R3HDM1 PLCG1 KRT8 PPP1R13B REV1 BUB3 TRIM6 ZBTB22 ST3GAL5 CCR2 EXT1 LIN9 FMO3 TICAM1 RUFY3 FRS3 SH3BP5 IL1R2 CBFA2T3 RALGPS1 ACSS1 CANT1 HSPB7 DIAPH3 KLHDC8B NCAPD2 TXNRD1 LDLRAP1 SNRPN PLEKHB1 FUT1 BIRC5 RNF130 RBM5 TPPP TNRC6C RORC AKT1S1 HNRNPF HNRNPC TYMS FGFR2 NCAPH PRKCD SCARF1 PIK3CD BTG2 PGAM4 PLIN3 SDK1 MAPK6 EZH1 SYNCRIP NAIP NRAS ZNF248 EXPH5 DCUN1D1 CRY2 LMNB2 TSPYL4 OPN3 ABAT NR3C2 ZNF682 AP1S3 SNN ADIPOR2 CCT4 KRT18 TPBG ACSL3 ADAM10 ARAP1 ZAP70 PSMA4 RNASE1 NID2 G3BP1 NEK2 VEGFC PRICKLE2 ARRB1 TPI1 GATA2 PBXIP1 BZW1 EPN1 CAMTA2 FAM111B SLC39A10 SFXN1 KCTD7 ROM1 ABCA3 MYO1E LPGAT1 NCALD MTUS1 ORMDL3 TMEM8B MOCS1 NISCH

Column: 41598_2025_24352_MOESM3_ESM.xlsx-Rectal-Genes
Genes (108): SRPK1 HACL1 SF3B4 RFFL TRIM68 TRIM5 ANO7 DHX33 MYSM1 TSGA10 FAM20B AIFM3 SHC1 EPB41L2 SACK1G AASDH RBM12 PGM3 POLR3E CDKN2D KIF3B PUS7L GEMIN4 AP2M1 S100A11 BGLAP HNF4A WDR43 BTD PYCR2 PFAS B4GALNT3 FGD4 FRYL SACK1F ENTPD5 PLAGL2 ARID5A PPP2R2D MPHOSPH9 PLOD3 ASCC3 NINJ1 NPEPPS VHL SCNM1 ITCH LRPPRC SLC35D1 ZNF121 SLC35A3 MAP3K6 ZNF597 QRSL1 METTL14 CASP8 PRKACA ATP2B4 EFNA3 CDYL ZKSCAN3 CRTC2 DEDD DEGS1 ARL8A SLC39A1 BCL6 ARF1 PFDN2 GTF2H3 RAB13 PPARGC1B SLC16A9 AMBRA1 MAPKAPK5 MAPK14 XPNPEP3 RHPN2 TRIM56 PCGF2 PEA15 FUT4 CYFIP2 ARPC1B ZNF587 TSPAN14 ZBED3 NEU3 CUL5 PPIL1 RNPEPL1 SMG7 PI4KA GTF3C3 RBMX LRCH4 DMD LYPD6 ADIPOR1 IVD IRF9 MRPL45 PDE3B NSUN3 RPS26 RHBDD2 CTDSP1 FAR1

Column: 41598_2025_24352_MOESM3_ESM.xlsx-Stomach-Genes
Genes (609): PXDN BNIP3 FHL3 FSTL3 SKIL MYH10 TSPYL4 IQCB1 CCNF ROBO4 AXIN2 PTMA GOT2 CRY2 CDK14 TAF6L EXOC6 CST3 TNPO3 PHB2 COL5A2 GLOD4 PACS1 IMMT RASIP1 DLG3 ZNF557 SSPN FUT2 MFGE8 GEM TRAF3IP2 ZBTB7B EPAS1 APOLD1 SEC23A F2R FZD1 MAP1B POP1 CDC25A CDH5 OSBPL1A NID1 MAP7D3 TNS1 EYA3 RAB11FIP1 OPN3 NID2 PAPSS2 THBS2 AGT SRPX DAB2IP CTSS ARID5A RFC1 RNF144A RIN1 COL14A1 ZNF512B SMARCD2 HNRNPF FANCC KCNJ2 ZSCAN18 DCK DBN1 BRAP CD47 TIMM8A EEF1G SLC25A15 ESRRA GINS3 MAGED1 UPP1 SPSB1 ALG9 RTN4 BOC CCR6 STOM DTX3L TAF5 TGFB3 HSD17B14 CCL14 A2M MOCS1 ZNF423 GSTM4 EIF4E SPARC MYLK EPB41 MTX3 LCAT TCF20 GPBP1L1 SDC2 COL1A2 TCF3 METTL2B FZD2 BCL6B SHE FLNC POLR1A CDH11 PPP2R3A RAVER2 PLEKHB2 NCAPG2 SMPD3 PDSS1 CHUK PLAT APBB1 RFX5 SMARCA4 ELOF1 GALNT6 FGFR1 ERRFI1 SYAP1 FEM1A PNMA1 COX15 CSNK1G2 GLIS2 ALAS1 POLD3 FRG1 MLLT11 GTF2B TLN2 CXCR4 IGFBP3 S1PR3 RNPS1 ITGB4 IL17RA HDAC5 OBSL1 SERPINE2 FRMD6 ADAM10 AIFM1 NRSN2 DDX20 SNRNP40 BATF2 EID1 RLIM MAGT1 LTBP2 EPHB3 NACC1 CH25H UTP14C IRF2 PRKX TELO2 LARP1B YRDC APLP2 LIMD1 PDE2A PANK1 SNIP1 INPP5J NR3C1 PRSS23 CHST12 PTPDC1 SH3BP2 MARVELD1 MYADM EIF3G PEX11B TMEM119 SSC5D TGFB1I1 HNRNPH1 MSRB3 NR4A3 CRISPLD2 FAM111A RUNX2 ZNF672 AKR1B1 CNRIP1 CRIP2 AS3MT VTI1A ERG BIN3 ZSCAN2 NHERF2 TSHZ3 ADAM15 PTCD3 RNASE1 RGMA CYGB MYCBP NCKAP5L HAT1 HSPB2 SAMD14 TMTC1 EPDR1 TFDP1 NFE2L2 COL3A1 EFHD1 ZNF398 CCDC25 GPX7 PTP4A2 CPE GSPT2 CLPP MED18 ALDH1A3 LPAR2 TTC4 TACC1 HECW2 PHLDB2 CPT2 CALCOCO2 UHMK1 IGFBP5 WDR5 HSPG2 ILF3 GNPNAT1 SEMA6A SCRN1 HNRNPC APBA1 RAI2 REPIN1 SV2A IDE MYO5A TAGLN ACVR1 EEF2 PPP1R3B TCEAL7 CSK GP1BB COL8A1 RCAN2 CSRP2 ZC3H7B ITPRIP SACK1G CLSTN3 MPG FZD7 CNDP2 TNFSF10 ITGB3 TJP2 CLDN5 MANEAL WTIP IL1RAP F2RL3 TEK CTHRC1 GTF3C4 ITGB5 STARD8 GTF3C5 GTF2H3 YTHDF2 INHBA ABCB7 TOE1 SEC16A SRPX2 EFEMP2 HOPX AOC3 MIPEP CDC42EP3 LDB2 ZNF101 RNF4 FARSA FBLN2 NXN ZNF331 PPP4R2 PLSCR4 MRAS HACL1 CYB5B SENP8 NUP50 ZBTB5 SLC39A14 RECK KCNS3 EPHX2 ZFYVE27 ATPAF1 NNMT SUMF2 HIF1AN CDIPT SSX2IP SLC7A1 ZFHX3 NDN PAQR7 MFAP2 ZNF34 CSNK1G1 RBMXL1 GPSM2 BASP1 NOTCH3 TGFB1 TAF13 ATXN7 AP1S1 DCTPP1 ASPN CLCC1 ANKRD6 WWC3 DDX31 DUS3L TUBA1A TNFAIP2 GNAS CALML4 EHMT1 CNTNAP1 UBA3 GJA1 FLT4 SYNPO VANGL1 NT5DC2 MRPS22 DDR2 UBE2Z NOTCH4 CASP2 RPS6KA4 CDH6 EFS ISG20L2 TUBGCP2 ITGA1 MMD FAT1 AKAP12 ARHGEF10 VASN RNF6 ANXA11 MRPL16 SLC12A4 DST SLC37A1 NOL11 MTPAP DCAF12 ATG16L1 TTC7B TBXA2R DAAM2 BCAT1 PFKFB2 MRPL35 EGFR RBPMS PKD2 JAZF1 ACTA2 RBPMS2 KDM4A TRIM26 AKT3 EXOSC2 GRB10 BCL10 CACNB3 PSMD6 FYN FZD8 S1PR1 METTL14 LIN54 SLC12A7 RAB11FIP4 BARD1 SHMT1 UBE2E2 SSBP2 SPRY1 CPM MN1 RPS6KA1 CASP1 TMEM204 THBD TNFRSF6B THY1 ARHGAP29 NOM1 RPS4X PGAP2 SYK SHROOM3 KIF24 DENND5A ZNF746 FSTL1 SVIL CCDC80 TNFRSF1B RGS5 WWTR1 SNCG AP3M1 PDGFRB RAVER1 SLC35E4 LIMS2 SRGAP1 DNPEP SMARCD3 CWF19L1 SH2D4A HEG1 MED9 AMOTL1 SOX17 CHST3 SH3BP1 COL6A2 EFNA3 CLCF1 TMOD2 PPP1CC CHAC1 CD34 SPATA13 PDGFD ZBTB7A MPDZ FLNA ENTPD4 RSBN1 ELMO1 RGS3 CASK GPX3 DGCR8 HPS6 MAPKAPK5 RHOA CD93 EZH2 PIK3C2B DNM2 PREP ATG4D INCENP RCAN1 NFKB1 POMGNT1 ELL2 CD36 ADARB1 COL18A1 TBC1D14 ITGAV TEX10 IKBKE PLS1 SOAT1 VEGFC CUL1 P2RY6 ZNF23 LMNB2 CALD1 THRAP3 TFPI GNAI1 MAP3K9 IRS1 MMACHC ZCCHC7 TMC6 FBN1 TNFRSF10A KCNE4 SLC25A5 RHBDF2 NOS3 TSPAN17 NUBP2 ALDH18A1 SOCS3 TM6SF1 ZNF134 SF3A3 LRP1 KLHDC2 OSBPL9 ERMP1 NAV1 EHD2 TNPO2 DDAH1 STRBP DUSP1 RBMS1 MAP3K12 SDHD TRIM2 LAMA4 FASTKD5 EDNRA SCARA3 RAD23A PDZD2 MEF2A FES SPIRE1 MYO5C LRRC8C USF1 BCAS2 PRKG1 INMT TIMP3 SPARCL1 HEYL CS PPARGC1B MINK1 CCDC22 CAV2 VPS36 CASP7 MCC VEGFB PNPLA6 INTS5 CIDEC GNB5 WWC2 CUL4A CHST10 PEX5 QKI ABCC9 ZNF362 ABCG1 DNAJC9 SLC35A3 MAK16 BIK ENG ABCF2 CLIC4 CCDC92 CANT1 PALM AFAP1L1 LRRC32 SBNO2 DAB2 SMOC2 HDAC8 EBNA1BP2 SLCO4A1 TBCEL SLC11A2 LOXL1 TCEA2 CASP3 SNAI1 MDFIC TARS2 PRICKLE2 MGAT5 ADAMTS5 KLHDC8B PDGFB IL1R1 DFFB GHITM RARB CD151 SRRT

Column: 41598_2025_24352_MOESM3_ESM.xlsx-Thyroid-Genes
Genes (90): DCAF16 STEAP2 HDDC2 GTF2B PNMA2 GRIN2A SLC37A1 IQSEC1 POM121 GPR108 MAPK9 CFAP263 BMP8B RAB8A WDR36 TPT1 SNAI1 ASGR1 RABGGTA MSH3 CD47 GRAMD4 ALDH1B1 PGGT1B TGFBR3 VAMP8 CHKB PCNA BNIP3L TFB1M CHI3L2 PAPSS2 ORMDL3 SLC19A1 ADAMTS5 FKBP9 UBA1 FLNC ADRA1B CCND3 TBC1D16 ZNF324 SRP68 TSHZ1 MAN2B2 RPS4X DNAJC8 GINS2 HPGD RAC3 METTL8 DOLK IRF9 SEMA6D TXNRD1 ZNF445 ZNF324B LPGAT1 ANK2 SESN1 STXBP2 TMEM167A CAPG LPP DISP1 PSMB8 CLDN7 FGF7 CYB5B TSC2 ADORA3 APOE TBC1D24 PTK2B ADAM33 TSHZ3 MAP1A GSS PLD4 ANXA1 ZFHX4 SIX4 SEMA6A TRIM16 TRAF3IP2 ZBTB25 SLC35B3 PPP1CA B2M GPR34

Column: 41598_2025_24352_MOESM3_ESM.xlsx-ucs-Genes
Genes (110): PABPC4L ATF7 PIGC TRA2B LY6H PTBP2 PCDHB2 FIP1L1 RALGPS1 DYRK2 STX17 GPRIN1 AASDH GCNT2 ZNF721 HSPA2 VANGL2 RPS2 ZNF350 METRN RBM14 SLC26A4 TMEM198 RAB11FIP3 KLHL25 MANEAL CYGB CEBPA PSMD9 KDM2B SESN1 PPIL1 CABP7 ACSL4 CTDSP2 MAPT RSRC2 SLC25A17 NFE2L2 TST NUCKS1 PDE4A ITPR2 FAM120A TIGD5 TIAL1 MAP1B IMPDH1 GRINA EPB41 CXCR4 TOP1MT SEMA7A ALKBH3 CBX5 PCGF3 GABRP CDCA7L HYLS1 SFRP4 SPOCK2 RNF14 SSBP2 SLC26A2 TRIM5 CPSF6 ZNF821 UBE2E3 LINS1 TRIM6 AMOTL1 RNF150 STK38L DNMT3A ZFHX4 RNF2 ZFP14 ATP1A3 MRPL43 FBXL5 FBXL16 EGR2 MTHFSD PRDM11 CAND1 COCH FAT1 FANCE NACC1 TPD52 SCP2 TPPP MLF1 ENTPD1 PITRM1 UBE2D1 ERBB3 APC2 RGS12 DIRAS1 AIFM1 CLIP2 ITPRIP SNX5 OLFML3 C1QTNF2 AOC2 ACO1 PTPRO OAT

Column: 41598_2025_24352_MOESM3_ESM.xlsx-Thymoma-Genes
Genes (234): ME3 GZMK ZNF418 GNG4 PIK3C3 MTA3 PI4KA C2 CHD4 AFF2 TCF3 DENND1A DCAF15 NFYB ZNF445 INVS ZNF549 NCEH1 RANBP17 PNPO MAPK14 ESRRA VCAM1 CDC42EP4 ZNF439 SATB1 SLC6A12 CCDC25 BLVRA TMEM108 CTCF RUFY3 PITPNM2 CD68 NKG7 ZNF583 RXRB SOD1 C1QA PPFIA4 PDE4D CD160 ZNF154 HBB NUP188 SLC12A6 ZFAT TLR2 FGGY CASP2 TRIM24 TYMP PLCG1 TYMS PEX5 SCAI SLC35B2 TET1 TNFRSF1B HMOX1 CDK6 SETD1A KDM5A GOLGA3 CCR5 ST3GAL2 EEF2K ACSL5 ZNF385A TBX21 MBD1 SLC7A6 ZNF22 MDC1 KIF24 TCEANC KLF12 EPM2A ITPR2 BATF2 SYT11 AP3B2 DLG3 FAR2 ENOSF1 B3GNT5 NFYA CDK18 GAL3ST4 CORO1B SIGLEC10 MLF1 GJC1 CAMK1D ARHGEF10L JAKMIP1 RHOA DMPK TNFAIP2 MAPRE2 ATP1B1 HIVEP2 APOE RAP1GAP PYHIN1 RASSF2 PARM1 IL15 SLC35B4 CDCA7L ZFAND6 SLC41A3 SNRK PPT2 GTF2H4 BMPR1B CUBN GIT2 PIK3C2B RBM6 DGKE DHX38 ARHGEF18 AXIN2 TBC1D1 FBXO6 TRAM1 SNX5 TRIM27 DCLRE1A ILF3 TNFSF10 PARP3 PBRM1 TAF8 WDR48 IP6K1 HESX1 RASGEF1A NCKAP5 MAP3K14 ARHGAP19 ACVR2B OSBPL5 AQP3 LRCH4 ORAI2 MAPRE3 FRK NT5DC1 CEP76 GFOD2 RAB13 CADPS2 ARIH2 BCL7A LDLR LBR PTK7 ZBED4 CUL1 NECAB1 GNA13 NOD2 GATAD2A ADAM15 ABCF1 C1QB CCL3 MYO1F ARPC1A AGER CRY1 IFNGR2 STC2 PDE4B EHMT2 CCL5 GAS7 HTATIP2 PHF21A DGKD CCL4 FCRLB NOTCH3 AGAP1 ZNF71 UBN1 MAP3K6 LILRB2 HAVCR2 SH2D3C GPX7 RNF138 HADHB SSBP2 TCF19 SLC43A3 VAMP3 ECHDC2 ID3 CLEC7A ZKSCAN3 AFF3 LILRB1 RBM17 MGST2 MAFK ZNF704 CBFA2T3 TRAF3 SLC7A7 BCL2A1 MYADM CXCL10 TLR5 EGLN1 IL17RC PREX1 NOL11 TJAP1 SUSD4 TLK2 CASP1 FBXO44 IGFBP3 NR2C1 TRERF1 RAG1 CXCR6 LEMD2 CBX5 KLRD1 TIGIT

Column: 41598_2025_24352_MOESM3_ESM.xlsx-Testicular-Genes
Genes (69): LAMA3 NOD2 ADAP2 MLF1 WASF3 TMTC4 PTPRE DMGDH MFSD1 CNDP2 FSTL4 UBE2A DRAM1 CORO7 NECAB1 MX2 CSF1R FNDC4 MAPK4 CMKLR1 ITGA4 NLRP3 GPR183 LYN GNB5 ZBTB7C COCH NUDT11 CAPRIN2 CD68 TRA2A MACROD2 SLITRK4 LITAF DUOX2 TLR2 FPR3 TNFRSF1B DNALI1 IL1RN MIPOL1 PNPLA4 CSF1 CNFN CYTH4 TGFB1 SLC25A15 PRPF40B RELB DPAGT1 DUOXA1 RAP1GAP TLR1 ACVRL1 KCNH1 NINJ1 RBM20 RSPH9 USP18 TRPV2 PIK3C3 TNFAIP8 SAMD9 RPS4X CETN2 ARHGEF4 ZNF385B CD300C HECW1

Column: 41598_2025_24352_MOESM3_ESM.xlsx-sarcoma-Genes
Genes (279): SRPK1 NT5DC2 NFE2L2 TIMM8A TCF3 PREP ALDH3B1 STAT3 ERRFI1 RFC5 SIX4 CAB39L COQ3 ZNHIT6 FZD2 MGST2 ZNF71 NOC2L NCOA4 ZNF184 CCDC69 TFE3 PIK3C2B PPM1M POP1 SLC5A3 HMGB3 CALCOCO2 U2AF2 PTK2B RIOK1 CBS NLE1 SS18L1 BLM ITGA10 NFYA RLIM ILF3 CD151 SP100 SENP3 ADIPOR1 GPX7 AFTPH CTDSP1 SYNCRIP SMARCB1 AIFM2 GLUL ZBTB7B NOL11 SLC2A1 ZNF805 KHDRBS1 SLC7A5 SNRNP40 DNMT3B FGL2 TRIP13 CAD TICAM1 ZNF587 IFITM3 VAMP5 GXYLT1 TM9SF4 PABPC3 UHRF1 SPATS2 PNPLA2 PUF60 SNAPC5 PLXNA1 ARL8A MAP1A FBXO8 STMN1 VPS39 VMA22 SHROOM2 ANKRD13C PABPC4 NXT2 MARCKSL1 CDCA4 RNASEL OPTN MAGED1 PARP9 NONO ENTPD1 GSS DFFA STAT5A PMP22 UBA5 GINS3 POLD1 ZNF721 SLC5A6 HMGCS1 IRF2 CLDN23 ZNF550 A4GALT LEMD2 SOD3 APOBEC3D RECQL4 OTUD3 METTL9 DOCK7 BTBD9 ARHGAP1 AARS2 RBM12 PYCARD DHCR7 HLTF MR1 IQCB1 TMEM132A LCORL GDE1 NOL9 B3GNT5 FES PLAGL2 INTS1 USP46 ZBED4 TRIM22 PIK3R2 MFSD6 CDC25A CPSF1 EIF1 TIGD2 JMJD8 CLU NUDT13 TRIP4 PANK1 ANAPC5 BEND3 DHX37 CPSF6 GTF2H4 YTHDF2 RGMA EID1 RNF8 TDRD7 LRRC17 SAMD9 IPO4 NINJ1 BTG2 DNAJC8 SERPING1 BZW2 CCNC VPS18 TBL1XR1 RPL39 EYA3 HIC2 BACH1 NEFH NPTN CDKAL1 AOC3 CDK5R1 ERI3 SNTB1 BNIP3 ATAD3A RRP9 HMGN1 SLC19A1 GPT2 RNF103 TMBIM1 SNX1 ODC1 YRDC MIB1 ZNF141 LIMS2 ZNF146 GGPS1 ZNF280C RAN TLR1 CSRP1 SERBP1 RELB ITPK1 LIG1 SP140L EIF4G3 PLCG1 AMMECR1 NDUFAF1 OSBPL5 PLCG2 DNMT3A TTC3 SEMA3G PLA2G4C MTFR1 CCR2 TNS1 BTBD3 AP3S2 GPR155 GINS2 TBC1D16 PPP1R8 WDR43 PUM1 RBMX SREBF1 GNL3 ATP6V0E2 DBNDD2 CCNF TTC4 ENTPD5 SCRIB TIGD5 TMEM63B PAFAH1B3 LMNB2 ZBTB7A LYL1 GATAD2A TC2N DSE HMGA1 PPARD SQSTM1 CCNDBP1 VGLL4 STAT5B RRP1B EEF1E1 LRP8 AZIN1 MRTO4 BCL7A ACTA2 KDM2B FIP1L1 NRAS ASB2 RCC1 TOMM34 HTATIP2 GPR108 UNC93B1 PBXIP1 IRF9 RHOB PNN ATP2B4 NCAPH RNPEPL1 PLEKHB1 GJA5 CDCA8 ZNF473 KIF15 CHD7 RAC3 ABCD1 KDM1A POLR1C

Column: 41598_2025_24352_MOESM3_ESM.xlsx-prostate-Genes
Genes (385): ATXN1 SCD5 RORC KLHL22 TRAPPC6B FGFR1 TSR1 ABCG1 MINK1 NUDT13 FGF11 EZH1 ZNF506 PRPF4 RHOBTB2 WFS1 LYNX1 IQCB1 PRPF39 ATF5 FZD3 H6PD THSD4 MYEF2 CKS2 TIMELESS GNAZ BLVRA CACNG4 ZNF419 USP6 VILL RAB36 ATG16L1 TXNRD2 LMNB2 MTPAP GABPB1 CD59 MTHFD2 GTF2H4 MBD1 KLF12 ZNF417 FUT8 FES FAM120A RANBP6 CSRP2 ZNF23 SUMO2 YOD1 PNN ZNF165 GAS2 INMT ARIH2 DENND2A RNF138 MDFIC PARM1 RAI2 CPE NTNG2 HNRNPH1 ZDHHC6 UBE2F SEC31B NDN GINS2 ERLIN2 POLR3E ASS1 ACTC1 FAM111B ADRA2A SORCS2 UBE2C HAUS5 CCDC14 EXTL3 NRAS PLS1 EPHX1 ZNF274 PLEKHA2 FXYD6 MBTD1 ZNF215 LYAR COMT LITAF NINJ1 DNMT3A GEN1 U2AF2 ZNF473 ZSCAN29 PAK6 ZNF526 CIAO1 CABIN1 SOX6 ZNF324B CDC50B HLTF E2F6 KIF15 RUFY3 GCA NDRG2 HSPA14 TCF19 COL13A1 ZC3H8 GNL3 RIOK3 PSMD5 STARD13 MAOB RGN PLA2G5 HMGB3 RNF123 MCM2 ZNF239 DNAJC9 PIGA DRG1 CNN2 ATAD5 KIF20B RFC5 ITPKB HNRNPAB LIMD1 FSTL1 LPAR1 STAT5A DNAH17 RSRC2 SKIL PPP1R13B C1QTNF1 DND1 UHRF1 XRCC3 CASP4 GRIPAP1 DONSON STEAP4 CD22 FANCI LIG1 ZNF721 SRC GPRC5C KPNA2 ZNF121 ZNF512B QSOX1 ZNF326 DKC1 ECT2 ZNF195 PREX1 TRIM65 ZNF682 HAUS3 TRA2B GSTM5 CCDC85C TMEM8B ZNF550 PCDH7 THRA QDPR HJURP ZNF544 ZNF169 ARRB1 EPHA1 ZNF431 MAP6D1 SFRP2 GNG2 MMD REXO4 TRPV1 ZNF549 LOXL4 ZNF594 ZNF229 ABCC5 SPAG16 SUPT7L BMP8B SEMA4D NOAZFP CELSR3 CACNA1C TYMS CDCA7L MRPL30 BCAS2 PBXIP1 FBLIM1 FAM107A YEATS2 KCNJ14 BTG2 ICMT DPT A4GALT CDCA8 FBLN2 PGM5 SSPN IL27RA PDCD10 CST3 AOC2 PODN NOLC1 PALM GFRA1 PTGIS LLGL2 BUB3 ZNF485 PDE4B CCNK TAF4B CIT DPH1 SAP30BP TIMP3 GALNT6 ADCY6 RBM5 PRLR SLC20A2 CAB39L CDCA4 NEFH RBPMS2 HNF1A RBPMS BSCL2 ZFP62 CDC42EP4 KCTD6 HOXB6 DLG3 FHL3 C5 RPS6KA4 EPOR RNPC3 RHBDD2 SLAIN1 PABPC4L TLR5 SLC38A5 PPT2 SEC22A LMO3 CRISPLD2 SYT1 TGFBR3 ARL2 BNIP3 BOC POP1 RACGAP1 WNT5B FBXO32 SMC4 HAAO GINS3 SERPING1 PTPDC1 SNED1 MDM4 TCF3 NCOA5 NCBP2 SHMT2 GPX7 FBXO17 SV2A CDC25B SLC12A4 GLI3 KLK10 BCCIP GPRIN1 SMPD4 COL23A1 MAPK10 CSRP1 RPE ELOVL2 PFAS OTUD3 HNRNPF NOL11 GSTM4 KCNQ1 PRKCA PDS5B STX1A ADO CPSF6 SSC5D GART RAD51 ATP1A2 PRICKLE1 SPDYA TRPC4 BRD1 SOCS2 SS18L1 NUP62 KLHDC8B JMJD8 C1RL USP53 CDK2 ZNF418 POLE2 PBLD LINS1 GLIPR2 BCAP29 ZNF701 ZNF320 SNRPN CSNK1D TNFSF12 GPX3 SLC7A6 TCEAL7 TSPAN14 DCAKD GRINA POLD1 XYLB CCDC69 RUSC1 APOBEC3F SPAG5 CIZ1 CXCL12 IGF1 FBXW7 KLK3 DCTN1 PEG3 MRI1 NOP58 CCDC80 HCN3 IGFBP5 MTA1 POLD3 CGNL1 ATP6V1H TSKU WDR59 TIAL1 RFWD3 FZD10 ZNF793 SRPX FN3KRP ZNF587 KLK11 ZNF667 INO80D EXOSC2 EZH2 KRT19 ORAI3
